Paper: PMC11481186
Source: Rummagene, which extracts columns of genes from supplementary tables. Genes are given as human symbols even where the study used another organism, and not in the table's order.

Column: ADVS-11-2404693-s001.xlsx-Sheet1-Supplementary_Table1_The_gene_expression_status_in_GSE242110
Genes (526): ODAPH, PIK3IP1, JAG2, KRABD2, ZNF214, PLEK, BNIP3L, BATF2, DISP3, OR14J1, KIAA1614, BBOF1, KMO, PLXNC1, BOLA2B, CREBRF, FCGRT, EPHX2, ZFHX2, DDO, CACNA1H, PIERCE2, KLHL24, LGALS9, FBXL13, UBALD2, ZBED6, H1-0, RNASE4, ABAT, GDNF, DHX37, LEKR1, MAL, FBLN7, PAIP2B, AGT, KLHDC9, ABTB1, GRIK2, NYAP2, WDR31, CAPS, FGGY, LYRM9, DHRS12, TMT1A, IFT140, COL16A1, COXFA4L3, SMPDL3B, U2AF1, PTGES, TKFC, TUBA1A, TMEM71, TGM4, ADAMTS7, OPRL1, RNF32, AEN, DRC10, CYSRT1, INCA1, MYO15B, ST6GAL2, GAA, TMEM139, IL24, SAMD14, TRAM1L1, PIK3R6, RAB40B, HK2, ADRA1B, VASH1, MMP1, PRKN, ST6GALNAC2, ANG, AP1M2, GAL3ST1, TMEM232, PARP15, MEOX1, PRR29, MYL5, H3C6, SCX, FAH, KNDC1, ADTRP, COL4A4, SLC2A10, MAK16, PCDHB11, TIPIN, PCMTD1, ESAM, KCTD4, ESPNL, WDR97, GGACT, POPDC2, ERLN, REPS2, PRSS16, SMIM14, SGK2, ZNF497, APLN, COLQ, TNNC2, TMEM52B, IGIP, FSCN2, METTL27, FBXO32, TPCN1, CARD16, DNAH5, CHAC2, CEMIP, EFCAB6, C1orf115, FOXL1, MFSD2A, MFAP2, SLC22A15, IPO4, GPR146, PSG3, KRT78, FAM222A, SPRY3, SBK1, SIK1, NTNG2, MAP1A, BAIAP3, ZNF546, C2orf92, NLGN3, PTK2B, KIF12, ZBED2, NDRG4, STK32B, GRPR, ENPP2, ZNF862, H2AC6, JMY, AK8, NLRP1, FAM229A, ASB2, PRIMA1, CCDC191, CTSW, ISG20, TEKTIP1, SULT1C2, BTBD19, RASGRP1, NOXA1, SLC2A12, PCSK4, PPL, PCDHGB2, SMN1, STON2, TMEM86A, ZFP14, CFAP52, GPATCH4, TBC1D30, C2orf81, EDN1, OR12D2, ENO3, ZNF763, HLA-DPB1, ACCS, IL6R, SCFD2, ATAD3B, INHBA, MTURN, ITIH2, CCT6B, LTBP2, FRY, TSNAXIP1, DLGAP1, B3GNT3, C11orf86, TAS2R20, KLKB1, WT1, PCDHB10, GPA33, SLC25A34, TRIM54, CHMP1B, KLHDC1, CORO1A, SSC4D, IMP4, TSPAN10, CYS1, DORIP1, PANX2, TMEM178A, RTL9, IGFBP1, PDCD4, XKR9, HBP1, KLRC2, MST1, DHX58, TTLL1, IL6, PJVK, ANXA8L1, NPY4R2, JUP, ZNF385D, PIPOX, HDAC5, UGT1A1, LY96, CORO6, BSN, CLEC18A, RHBDL1, ADAMTS5, PTPN22, ALPK2, BCAS3, C2orf15, CHST4, NOX5, PNPLA7, URB2, H2BC21, PRSS27, FOSB, DERL3, NOL6, OLFML2B, H2BC5, YPEL3, CD69, LTB, CPT1A, SYT11, HSPD1, ZNF572, GARIN1A, GLP2R, OGDHL, LENG9, ABCA12, LOC728392, LCA5L, PAQR6, C6orf163, GBX2, UNC13C, SLFN5, TMEM121B, SLC67A1, IQANK1, DYNLT4, CDKN1C, NR4A2, NIPSNAP3B, PAOX, MRM1, ATOSA, PLEKHG1, ACRBP, CARF, CXCL11, GREB1, FBXO15, ANXA8, P2RY4, COL20A1, TFAP2E, COQ8A, SMPX, ZNF396, PPARGC1B, DCST2, BFSP1, WNT10B, SSPN, CCPG1, C4BPB, SAXO4, STAT5A, CDNF, ITGB4, CYP3A5, LMF1, NPIPA1, IDNK, CA2, PBXIP1, ST6GAL1, TP53INP1, S1PR1, WDR45, DCHS1, FAM228B, BTBD8, CD177, CKB, POLR3G, ADSS1, NAT16, CREB3L4, PAPLN, SCNN1D, SEMA3B, KCNK9, WNK4, CYBRD1, ZGLP1, SPANXD, MEIS3, CFB, CCDC86, CACFD1, TEX15, DOCK2, EBLN2, FRAT1, DUSP19, GPNMB, CELSR3, DNAH17, CYB5D2, HTR1D, ADAMTS10, TEX9, EGR2, SPEF2, YPEL1, PIM1, YPEL2, THBS3, TFF3, PARD6A, NATD1, RASL11A, PLA2G6, ROBO3, RRP12, CACNA1A, TSPAN31, ZNF596, TBC1D32, EDN2, BACH2, ADAMTS13, AMIGO2, PRRT1, SPRY1, MCM10, ATP6V1G2, AMT, C3orf18, UTP20, CCDC188, DNAI7, EBI3, INSR, NPPB, RRP15, UPK3BL2, DYSF, MAPK10, SLC24A1, IL12RB1, DACT3, KCNE5, PTPRN2, EPPK1, CITED4, WDR4, PAX5, ABCA5, C22orf23, NPY4R, BMF, SERPINA3, CELF6, LRRC66, NCF4, HSPA1A, GFOD1, SH3GL3, LBH, FKBP4, N4BP2L1, RHCE, HID1, SIGLEC15, MXD4, POLN, BMP8B, ARL14EPL, BCL2L15, CGB5, PID1, NKAIN4, CTSO, AKAP3, SYCP2, ZMAT1, BAIAP2L2, ZNF488, BIK, VMAC, AGBL2, TMC4, TRIM46, C1QTNF2, AK7, CCNG2, CATSPERG, ARHGAP4, DENND6B, SOAT2, ACP5, EFCAB13, NIM1K, C5orf46, TNFRSF14, TCP11L2, ARTN, IFNE, SCARF1, ZBTB7C, DHRS2, GOLGA8M, GARIN5A, CYP2D6, CAVIN2, HLA-DPA1, FAM216A, CFAP144, GALNT15, ING4, CAPN3, PAQR9, CD33, MYH13, MMP10, ZNF425, DDX21, DYNLRB2, C1S, APBA1, F8, LRRC56, TNFRSF10C, CYP4V2, SPSB3, GSAP, UNC13D, CFAP43, LYAR, TSLP, DIO2, ARHGAP45, H6PD, DNM3, LRRC27, C1GALT1C1L, TRAPPC6A, SLC22A17, ADORA2A, TNXB, CRABP2, NCF2, HSPA1L, ACBD4, FAM227A, CALCOCO1, NPIPB2, LDHD, CBLB, TSNARE1, OPLAH, ROBO4, COL11A2, MANSC1, PPM1N, KLF17, NOP16, LONRF3, MAGI2, GABARAPL1, IRF8, TXNIP, ABCA3, CFAP69, USP2, FRAT2, MRTO4, BOP1, GPRIN2, PDE6B, EFCAB8, PSG5, POLR1E, SERPINE1, DRC3, CTHRC1, ODAD4, MEI1

Column: ADVS-11-2404693-s001.xlsx-Sheet1-Unnamed_2
Genes (849): ACKR3, POLR3G, PREX1, BTBD19, ZFHX2, CCL5, VMAC, CCDC86, LBP, POLN, MAPK8IP2, DUSP19, PANO1, TLE6, PLCB2, PTPRN2, PODNL1, DLGAP1, TFAP2E, AGBL2, SLC25A34, SAMD9, DHRS12, CFD, CAMSAP3, N4BP2L1, TMEM140, CCDC146, OXCT2, EDN2, ADAMTS10, HERC5, OAS1, PLA1A, CHD5, ARL14EPL, PRRT2, KLF17, CDKN1C, UGT2A3, WDR45, FGFR4, NAT16, GRIN3B, NIM1K, H2AC6, MMP13, BMP8B, CGB8, PLPP2, EAF2, MAPK8IP3, ACBD4, NPIPB2, NR3C2, SCN2A, CXCL16, SYNGAP1, INSR, LIPE, EFCAB8, GPNMB, CENPP, FKBP4, PLXNA2, KIF12, ZNF425, SAA2, COLQ, FRAS1, XKR9, WDFY4, HOXC5, IRF5, CARF, OSCAR, AMY2B, WNT10B, OPRL1, SLFN5, CPT1A, GLP2R, NRBP2, FHIT, MYOM3, H6PD, SPSB3, CELSR3, NR1H4, MPP1, CA2, PCDHB11, HPGD, MRTO4, ITIH4, TRAPPC9, KNSTRN, HID1, PXDNL, LRP1, SNRPA1, RHCE, DERL3, DNAH1, GABBR1, LRG1, DRC3, SERPINE1, STAT2, BSN, SGK2, TNFAIP3, TSNARE1, LRMDA, LY96, GNGT2, RRP12, IKZF2, DMGDH, PSG7, DCHS1, ST6GAL1, CHST4, KDM7A, P2RY4, MFGE8, CYP3A5, CRIP1, LRRC56, CD9, PCSK4, SLC15A3, RAD21L1, CA11, FCRLA, DIRAS2, INHBA, CNN1, CREBRF, HS1BP3, SHCBP1, CLEC3B, SEC14L4, PRSS35, TTYH2, CCNG2, CEACAM1, LYRM9, COL16A1, SQSTM1, PLCL2, GGACT, ODAD4, CACNA2D4, SYT1, KCNH1, PPL, ISG20, HTR1D, SLC67A1, CHI3L1, SEC31B, CFAP52, WFDC3, GPR135, SLC4A8, AMIGO2, DKC1, RNASE4, EBF4, TRAPPC6A, CD74, SLCO4C1, ODAPH, TPP1, SBSN, ZFYVE28, TTLL6, DNAH5, WNT2B, PARP12, KRTCAP3, NTNG2, SOAT2, HSPA4L, SLC16A13, TBC1D30, OR2A7, LOX, MNMIP1, SH2D2A, B3GNT3, PTK2B, HSPE1, MAGI2, COL20A1, AGT, FAM227A, CST7, PEG10, UBE2L6, CACNA1G, POLR1E, ZBED2, GPR35, IRF9, RHBDL1, SMIM14, MEFV, MX1, METTL1, MYCL, THBS3, CCN5, ABLIM2, XIRP1, KIAA1614, ERFL, SRCIN1, NCF2, HSPA1A, GAGE2A, APBA1, CYP2D6, NUAK2, EPSTI1, VASH1, TNXB, SSC5D, ABHD16B, ACTN2, FBXW10B, EGR2, B4GALNT2, RORC, EXOC3L4, SMPX, ADM2, HHIP, MST1, FOS, DEPDC1B, LCA5L, LENG9, COL5A1, SIGLEC15, MAGEC3, PRSS27, ADAP2, TIMM10, PIK3R6, SPAG5, SHOC1, TMEM59L, PRKN, TAS2R20, CYP4V2, MYL5, SP100, PLA2R1, SCARF1, MCF2L, IFI27, TMEM86A, TMEM130, CITED1, NOXA1, AP1M2, ECSIT, NEURL2, TPCN1, NCAPH, HELZ2, COL4A4, EBI3, SYTL2, CEACAM19, PARP9, CLGN, NPY4R, ETV5, BOP1, F8, PLEKHA4, CENPX, TBC1D3L, PCDHGA3, WNK4, TBC1D32, PCDHGA4, ABCA7, TAS2R4, ATP6V1G2, SBK1, COL4A3, CTSO, CRYAB, WDR77, CCNB1, C1RL, C3orf18, AK8, TOMM40, LCN2, CXCL10, ADAMTS14, DCST2, PLEKHG4B, DHX37, TPM2, BTC, DNHD1, OGDHL, CD68, TRIM69, CALCOCO1, FOXH1, PLAAT2, ROBO4, CFAP69, SYT14, ABCG2, APLN, TMEM229B, NPIPA7, CDK5R2, PAPPA2, CD177, NIPSNAP3B, OAS2, IGFBP1, ZNF596, JMY, HSPD1, ETV7, MAP1A, ZNF385D, FCGBP, MFSD2A, PAOX, PCLO, PSRC1, ACRBP, ASB2, TRANK1, LTBP2, XAF1, PJVK, NES, IQANK1, LRRC27, GREB1, TPTEP2-CSNK1E, CXCL11, GPAT3, PCMTD1, IFI6, NR4A2, NUDT15, BACH2, GOLGA7B, PABPC1L, PCDHB10, REPS2, KLHL30, MYO18B, CAPN3, PDCD4, IDO1, AVIL, ZNF763, IL6, PATL2, H2BC5, ISG15, EPPK1, MAP2, POPDC2, POLR3K, PARP10, USP18, TMEM178A, MCF2L2, JAG2, ACCS, IFIT1, IFT140, TM4SF19, IFI44, EFCAB13, MEIS3, TMEM61, ALOX5, ULBP1, DENND6B, GARIN1A, CCDC194, SLC2A10, CCDC30, ARHGAP4, KLHL24, LBH, FAM216A, SAMD9L, FAM229A, UBAP1L, ARMH1, SLC4A3, NECAB2, IL4I1, MX2, SPINT1, CYB5D2, APOBEC3F, C6orf58, FN3K, SPEF2, VAT1, ALDH1L2, SULT1C2, HDAC5, LDHD, PSG1, CDCA8, C13orf46, SEMG1, FOSB, ERV3-1, PDE5A, MYO15B, PLAAT4, RETREG1, RAB37, PBXIP1, PCDHA10, CAPS, KLHDC9, STON2, NKAIN4, CREB3L4, KIF20A, KIF6, FRAT1, GARIN5A, TSLP, U2AF1, SACK1D, CFB, BBOF1, UBA7, MAOB, OIP5, CFAP70, RIBC1, SIK1, CRYM, CORO6, CDC20, VWA7, CD209, AURKA, UQCC3, TMEM132B, KCNJ6, NLGN3, PSG5, TPPP, NOL6, PLK1, MXRA5, DSCAML1, TCP11L2, TTLL1, LMF1, ACSM5, DNAI4, RNF175, PBK, GOLGA8M, MCOLN3, BAIAP3, IFIT5, CFAP44, DUSP4, TMEM121B, CYRIA, CCDC188, ABCA12, UNC5C, CTSD, CYP2E1, PSORS1C1, SAXO4, GFOD1, SSPN, KRT34, SAMD14, C16orf86, ANKRD1, PDZK1IP1, HSD11B1L, KRTAP2-3, PDE2A, OLFML2B, RNF32, PAQR6, TTLL3, TNFRSF14, EDN1, CLIP3, CLTCL1, ENPP3, TLR5, CDCA3, DDO, FBXL16, MFNG, ENO3, SAMHD1, ATP2A1, STAT5A, P4HA3, HLA-DPA1, PLXNC1, ANKRD34A, TFF3, MXD4, SNORC, TMPRSS15, NOX5, FBXL13, C5orf46, IRF7, IFIT3, CACFD1, TLE2, SLC7A2, DYSF, REC8, ATP5MC1, EREG, HIVEP1, TMC6, NCF4, SLC12A3, TMEM190, CFAP144, TMC4, GSAP, EFHC1, LY6K, NME1, PANX2, BCO1, PLSCR4, BIK, HLA-F, SLC25A45, ACP5, TRAM1L1, TAS2R31, PIK3IP1, LAMP3, TMEM88, LOC728392, KCNIP2, ANKRD24, RTP4, TK2, TMEM71, IDUA, AMT, NUPR1, ALG14, FRMD3, COL11A2, ZNF572, PSG3, DDX60L, PNPLA7, LRRC66, DHRS9, MBNL3, IFITM1, RSAD2, FLT3LG, SLC23A3, TPRG1, ADAMTS13, DACT1, FBXO32, LIMS2, HMGA1, GAA, DISP3, LYAR, ADSS1, ATG16L2, PPP1R3B, HABP2, PARP14, YPEL1, SPTB, ING4, C2orf81, RNF112, CGB5, TMPRSS2, SLC4A5, LIPH, RGL3, OPLAH, RARRES1, FBLN7, ASNS, ARSD, MAFF, HRK, B3GALT1, C1R, S1PR1, SEMA3E, NPFF, PPM1N, RIGI, METTL27, SEPTIN4, HLA-DMA, KCNK9, GRIK2, CFAP221, MELTF, CCDC191, SMTN, FBN1, NEIL1, YPEL2, SP110, IGF2, ISLR, GCSAML, NATD1, IMP4, ABCC3, SLC2A5, ORAI3, PGPEP1, MATK, LAMA1, NR4A3, SCNN1D, GPR146, TRHDE, F2RL2, PHYKPL, H2BC21, TLCD2, CCT6B, NYAP2, IFIT2, HSP90AA1, MRPS12, ACVRL1, WT1, CITED4, ESPNL, DCTPP1, TEX9, KIF5C, GOLGA8B, EPHX2, CDNF, CRABP2, WARS1, LMNTD2, FBXO15, OAS3, SULF2, ADAMTS5, ADORA2A, FCGR2A, VSIG10L, LOC105371932, PTP4A3, DTX3L, TP53INP1, SH3TC2, BEX4, PLLP, ITGB1BP2, DDX60, FAM222A, ITGAX, RASGRF1, BMF, WDR4, KLKB1, ESAM, BTBD8, PKHD1, ZNF862, PRRT1, SIGIRR, RHPN1, PLA2G4C, CYS1, YPEL3, ISYNA1, PIERCE2, BEAN1, ECHDC2, ZNF488, ADAMTS7, NFATC1, SHFL, LGALS9, TRIM22, IFI35, WDR31, SCX, WDR97, UNC13D, SCUBE2, CNIH2, AFP, IPO4, HSF4, ABTB1, MST1R, SEMA3B, LEKR1, NIPAL4, PWP2, PLEKHG1, PAQR9, TMEM232, ZNF467, SFRP2, KLHDC1, PLSCR1, IFIH1, NPR1, TRIM54, DRC10, SH2D3A, PSG9, PRR36, UPK3BL2, EFCAB6, HLA-DOB, HSH2D, NDRG4, TTC21A, NDRG1, MMP17, DLX4, SERPING1, SLC27A3, GPRIN2, C1QTNF2, GLDC, PAPLN, APOBEC3G, OBSL1, DHX58, SCFD2, NPIPA1, ARHGAP45, GRN, IL24, TIAM1, BCL2L15, ROBO3, PTPRR, H3C6, TSPAN10, MYH7B, PDE6G, TNFSF4, CFAP43, PLA2G6, RASGRP1, IFI44L, PGGHG, C1S, GOLGA8Q, TRMT9B, UGT1A1, PDGFRL, PCDHGB2, CYSRT1, NOP16, KCP, MFAP2, CA12, MMP10, H1-0, GRPR, RNF213, CMPK2, ABCA3, PPFIA4, LSMEM1, CAVIN2, NUDT14, SYCP2, RASL11A, ST8SIA4, BFSP1, CD96, NLRP1, ITGB4, TEX15, PCK2, CELF6, JUP, CKB, ANXA8L1, CORO1A, SLC22A15, MAL, ZMAT1, TUBA1A, TMEM198, GPR173, CARD16, FSCN2, CCDC78, NPPB, AQP1, KLLN, SAA4, IGIP, CTXN1, CPT1B, C2orf92, AHNAK2, STX1B, BATF2, ANGPTL4, FGGY, ANXA8, IDNK, NTM, FCGRT, ZBED6, CBLB, C11orf52, TEKTIP1

Column: ADVS-11-2404693-s001.xlsx-Sheet1-Unnamed_4
Genes (1255): TRIM69, MYBL2, C1orf162, HSF2BP, SYTL2, OAS3, CD209, NT5M, TFF3, SHFL, MARCHF4, PLEKHG1, HSD17B8, ZMYND15, PAPLN, CITED1, FN3K, PTPN22, CLDN4, TCEANC, RNASE4, LGALS9, PAOX, ZNF763, MAPT, ZNF385D, VMAC, FAM229A, RAB40A, FAM228B, NPR1, SLC2A10, CNIH2, NES, MAP2K6, C1QTNF2, FBXO6, PDE11A, SMTN, WDFY4, NKX2-5, B4GALNT3, SULT1A4, LRRC27, MATK, ATP2A1, PTPRN2, WT1, SNORC, OCLN, PLA1A, G0S2, FBXO15, AMDHD1, NRN1L, GPRIN2, PLAAT2, CEMIP, MXRA5, IL36G, PDZK1, MYOM3, PPP1R3E, HSD17B3, UNC5A, CEL, RPS6KA2, TRAPPC9, TP53INP1, ZNF425, DNASE2, PWP2, CA2, PPL, KIF4B, TNFRSF25, CXCR4, ZGLP1, CDNF, TUBA1A, DDO, TMEM132B, SSPN, HCST, BATF2, ARHGAP22, LANCL2, HSPD1, SPRED3, ACCS, OBSL1, TMEM198, WDR45, COL5A1, LY96, VXN, ADAM8, HMOX1, KLHL14, CASP1, ANKRD36C, TMEM255B, PLSCR1, MX1, RETREG1, KLHL24, TPCN1, CTSD, TLR1, GIGYF1, P2RX4, RASA3, PAX5, ZNF175, ENO2, PDGFRB, PBXIP1, GALNT3, DUSP6, SMIM14, ZMAT1, PSG4, BTBD8, CCL5, BCCIP, PARP9, ADAM12, SECTM1, RUNX3, CFAP69, MAPK8IP3, DNAJB9, FCGRT, TAS2R5, MST1R, GASK1B, MEGF6, KNSTRN, ACKR3, EXOC3L4, NOL6, ZFHX2, TRAF5, HRK, POPDC2, RASAL1, PABPC1L, FGFR2, LMNTD2, CAPS, PODXL, RNF32, ST14, PDE2A, KPNA2, HERC6, OGDHL, TTC9, SALL2, RIMKLB, SLC2A4, RAB27B, TMEM37, DUSP19, ABI3BP, GREB1, NPC2, GRIK2, CYP1B1, DOCK4, GRAMD1B, CLCN7, OAS2, PLTP, CYTL1, CELF6, NPAS1, BOP1, GALNT12, NME1, EFHB, THBS3, TSPAN10, C2orf81, FRMD3, NCF2, VAV3, MRTO4, HIVEP1, IL6, PSG3, SYNDIG1L, ST8SIA4, SLC22A17, ALDH1A1, KIFC2, GBP5, PPP1R15A, FAM53A, MMP3, GRN, MAML3, DNHD1, CCDC85C, NPIPB6, MTURN, ARHGEF37, ANLN, CHI3L2, HPD, SYT1, H3C6, SERPINE1, MLPH, BAIAP2L2, MEFV, LHB, FOS, TMEM178A, TAS2R19, PLCG2, BCL2L15, NEURL2, CA9, ARFGEF3, DUSP10, PLAU, PTP4A3, HSPA1L, IFI44L, GSAP, SCN2A, MYO15B, HDAC9, P4HTM, CENPE, LAMA4, ADORA2A, DERL3, UBAP1L, B9D2, CLGN, HID1, NRBP2, LRRC66, CLIP3, MXD4, CRYBG1, ANGPTL4, TNFAIP6, PDP1, PCDH7, ISG15, CATSPERG, ID1, ALG14, MBL2, NCKAP5, LTBP2, ACMSD, PCMTD1, LDHD, SAXO4, ENPP2, NLRP1, ATP6V0D2, CLEC3B, HSPA1A, MEI1, PIMREG, CYP2E1, TCP11L2, SYT16, CCDC191, CNN1, EBI3, TRIM14, PLA2R1, KNDC1, PSG5, INHBA, KLRC3, SRCIN1, LEKR1, PCDH10, ALDH1L2, CHST4, MCF2L2, PSG7, CGN, FILIP1L, INSYN2B, ZNF846, KLKB1, TM4SF4, ADAMTS15, CARD14, OR2A7, C11orf86, SEMA4A, OCIAD2, MPP7, ITPR3, ROBO4, TPPP, COL4A4, PGGHG, NIPAL4, ZNF572, NIPAL3, SPRY1, CFAP70, CD177, TMEM121B, DHRS3, ITGA2, CYBRD1, NFKBIB, FAM216A, ADAMTS14, MNMIP1, SPRY2, NFATC1, GUCY1B1, AGT, SLC28A3, HS1BP3, IFT140, CSF2, TBC1D32, TLR6, IL12RB1, AURKA, UBE2L6, PLEKHM1, PSG1, STX1B, PDCD1LG2, ANKRD30B, CLIP2, FCRLA, B3GNT6, AFP, TNFRSF14, CHST9, IFIT2, PLK1, ARMH1, CXCL16, CKB, CARF, PTTG1, SUN3, REC8, BAIAP3, CLTCL1, GABBR1, NOX5, DBNDD2, SYNGAP1, GOLGA8M, GPR135, NUPR1, IFIH1, SP100, GOLGA8B, CST7, ECHDC2, UTS2, GPR162, MARCHF2, VAT1, KIF6, ABTB1, CLDN11, HSD11B1L, SLC37A2, IDNK, MFSD2A, CCL3, SMAD9, IDUA, DDX60L, RHPN1, SLC9A9, KLHL21, N4BP3, CIMIP2B, GTSE1, MROH1, MYO18A, RND3, ZDHHC11, NPPB, B4GALNT2, SPTB, GLDC, AGBL2, AP1M2, LENG9, JMY, CRYM, TRAPPC6A, YPEL2, TRIM54, BEAN1, CENPA, EYA4, GDNF, CACNA2D4, SH2D2A, ACBD4, TPX2, TTLL6, SQSTM1, MAP7D2, CPED1, DDIT3, PKDCC, ATP6V1G2, SCUBE2, CPQ, ACTA2, FUT7, RNF44, CLEC2D, CTNS, PLCB2, LGSN, UGT2B4, ZNF814, AIM2, SLC4A8, BIRC5, EDN2, SORBS1, ASNS, SPEF2, SEL1L3, IFIT3, SLC66A3, TRPV1, PPM1M, ITIH2, PLEK, SRRT, BDKRB1, PID1, NAT16, RUVBL2, PARP10, ZBED6, CA11, F2RL2, CRYGS, TM4SF19, NECAB2, PRR29, EFCAB13, CAMSAP3, HPGD, PEG10, PRKN, HERC5, ELF3, TM7SF2, IGFN1, GALNT15, PLAAT4, GPER1, LCN12, MAFF, PIWIL4, BMP8B, IGFBP1, CX3CL1, GOLGA8A, SERPINA3, CYB5D2, IFI35, RNF227, PSORS1C1, GSTO2, TRAM1L1, RHBDL1, RNF112, FLCN, ALS2CL, TPSB2, ELAPOR1, FTH1, TMEM71, GPR35, PPP1R3B, HLA-F, SLC26A11, GGACT, EDN1, SCNN1D, CISH, GBP2, KEL, PCDH18, ZFYVE28, CARD11, TYMS, LACC1, BTC, CDKN3, CXCL11, BMF, SHANK1, IL36RN, OPLAH, SCX, PKD1L2, ALYREF, FRMD4B, AKR1C1, PRSS27, BIK, KRTAP2-3, ARL14EPL, DACT3, CTSO, FTCDNL1, PDCD4, SAMD12, GARIN1A, SAMD9, DYNLRB2, BRME1, NRGN, ADAMTS2, KCP, AK8, COL11A2, SH2D1B, CCNF, SAPCD2, PIK3R6, KCNIP2, ABCA12, RUNX1T1, ZNF285, RHPN2, SEMA3B, BRI3, LIPH, FCER1G, IGSF10, FRY, FNIP1, CDK15, KIF4A, ESPN, SLC22A15, ACVRL1, XDH, SLITRK5, COXFA4L3, HSP90AA1, ZDBF2, TRIM9, STXBP6, SEMA6A, PLEKHG4B, KLC3, HELZ2, SMTNL2, NUDT14, RHBDF1, EMP1, EPG5, PLPPR5, NR1H4, MARCO, LOX, MAP1LC3C, ABCA3, GCNT2, STAT2, ANXA8L1, MMP13, GPA33, AOAH, SIK1, HDAC5, MT1X, SLC4A3, LPAR5, SGK2, COL16A1, GOLGA7B, SMPX, CCL3L3, MAGI2, CHRNE, DUOX2, RRAGC, E2F8, MYH13, PTGIR, HLA-G, PTPRR, MALRD1, TK2, NIPSNAP3B, PIGZ, FAM222A, GPR173, EBF4, CCDC86, TRIML2, WNT10B, ATG16L2, CDCA2, GCNT1, APLN, SLC38A11, LNP1, PARD6A, CACNA1C, CFAP44, KRT5, ADAMTS6, PREX1, NCAPH, IFI44, LAMB3, RIGI, TGFBR3L, UPK3BL2, SP110, PCLO, RHEBL1, CREB3L4, CTSS, CFP, KDM7A, CLDN9, DHX37, CCN2, PCDHB10, ISYNA1, SMN1, SLC16A13, IMPA2, CLDN3, FOXQ1, LY6K, PCSK9, WNK4, SLC23A3, CFAP144, DENND6B, CNKSR3, TRIM25, PANX2, KCTD4, PIGR, INAVA, KLHL13, TMPRSS15, CSF1, TEKTIP1, CD22, CFD, P4HA3, LBX2, CYSRT1, CCND1, RASL11A, BCO1, CCDC136, SEC31B, PRKG2, AREG, SMIM29, MANBA, FBXL20, PDLIM4, AMY2B, SULT1C2, RAB7B, PEX5L, CCNG2, MMP10, VGF, RHOF, ULBP1, H1-0, CITED4, CFAP52, IFIT5, SBK1, DNAH17, SACK1D, KCNJ15, UNC13D, SCN5A, LSMEM1, SARS2, ORAI3, PARP14, DLGAP1, YPEL1, FGF1, RNF213, HSF4, IFI27, KLHDC9, GNGT2, HSD3B7, SLC2A5, NALF1, SAMD9L, FOXH1, STAT5A, PIM1, RANBP1, RSAD2, KCNH1, SIGLEC9, MST1, NUDT15, KLHDC1, CDKN1C, DDX60, NLRP3, WDR4, REPS2, ABLIM2, ALOX12B, HGD, S1PR1, CDKN2C, OASL, HSD11B1, RASGRP1, TSLP, HBP1, PRMT1, LRMDA, HTR1D, CEBPA, CCN3, MFSD2B, IL24, STAC3, SLC27A3, SNAI1, MAPK8IP2, DRC3, YPEL3, RTL3, PTK2B, HSPE1, UBA7, ANKRD36, MAPK11, LAMC2, DCHS1, MYCBP, LOC105371932, FAP, AKR1B10, CIB4, SLC12A7, ERFE, RPS10, EREG, TRIM22, BTBD19, FES, LMO2, FHIT, METTL27, LBH, LMNB2, TTC21A, SLC25A34, LTA, TMT1A, POLR3G, CATSPER1, RBM47, NUDT7, SPINT1, FGGY, NCR3LG1, EFHC1, CHORDC1, FBN1, COL14A1, DNAH1, CDCA8, ZP1, NTM, CORO1A, BACH2, CD9, BEX4, MYL5, CCNB1, LOC400499, MYH7B, TUBB4A, ADAMTS18, SLC67A1, GPR146, IL6R, ADM2, LRRC17, COQ8A, FOSB, OLFML2B, TMEM150A, RGL3, TTLL3, EFCAB6, GJA1, PCSK5, KRT222, CHI3L1, DOCK11, DYSF, B3GNT3, WFDC3, CCDC122, TNFAIP3, PCDHGB2, FBLN7, ABCA5, CARD16, PSRC1, CGB8, SLC26A9, CCDC78, SNRPA1, EFNB3, IFIT1, PAEP, CSPG4, ESPNL, PSAP, SEPTIN4, NTRK3, RIMBP3, CAPN3, LOC728392, PRTG, H6PD, LCN2, DRC10, NTNG2, ODAPH, OAS1, EARS2, ST6GAL1, ENO3, BBOF1, SHISAL1, TMC8, AGFG2, TMEM88, GSTA2, SYNGR3, PIERCE2, SPRY4, WDR81, FRMD6, WARS1, ADSS1, AIF1L, NUDT10, ISG20, ADGRB1, FLG, WDR31, IZUMO4, FGF18, DLGAP5, POLN, ACTG2, SLC17A5, KIAA1614, NIM1K, UGT1A1, RIMBP3B, IRF5, ANKRD24, FMNL2, SYT14, LMF1, DNER, CCNA2, UNC80, LAMA1, NEIL1, IL4I1, S1PR5, ACP5, CASTOR2, C2orf15, TAGLN3, PLK3, ACRBP, CEACAM1, SCARF1, EIF2AK2, SLC39A8, TSSK3, SFRP4, C5orf46, SPATA21, C1orf115, GAA, SLC25A10, AGR2, JAG2, FLT3LG, LETM2, TXK, NPAS2, PIK3IP1, GCNT4, PIK3R3, TTC28, FRAT1, TEX15, MPP1, KLHDC7B, C13orf46, SBSN, MEIS3, FCAMR, KLF4, SOAT2, VASH1, PCSK4, ZNF449, APBB3, SLC17A3, GAB2, PCK2, PLXNA2, CKLF, IRF9, SERINC4, TNIP3, F8, TBX3, SCN1B, DHRS12, NLGN3, TLE6, AHNAK2, USP18, CCR1, LYRM9, ZSCAN5A, CD59, HIVEP3, C7orf57, SLFN5, TMEM232, SPAG5, GPAT3, OPRL1, CBX7, XKR9, ZNF554, CCT6B, TMEM238, ADAMTS16, TMEM86A, OSCAR, ABCA7, USP2, PJVK, AKAP12, C1S, FSCN2, FOXO1, FAM227A, SMPDL3B, IQANK1, NEU1, ADAMTS5, GRIN3B, C6orf58, ODAD4, COL4A3, RILP, PNPLA7, TSNARE1, PLA2G4C, IL36B, TAS2R31, ISM1, LYAR, MAPK13, NR3C2, RTP4, ANK2, AMIGO2, FRAT2, AMT, ANKS1B, SERPINA5, SLC3A1, PLXNC1, CFB, TBC1D3L, PXDNL, KRABD2, TMEM229B, DUSP4, ST6GALNAC2, BOLA3, CPT1A, ASB2, ANKRD1, KBTBD11, HMGA2, LAMP3, UNC5C, RNF144A, ETV1, CCPG1, PI3, IFI6, TNFRSF19, PINLYP, MAST4, SPATA25, LRRC56, MELTF, FBXO32, CXCL10, EGR1, RASGRF1, NCF4, PAQR9, SGSH, MCOLN3, CD69, CYRIA, KIF20A, GAL3ST1, HMGA1, CYP4V2, ALOXE3, CEACAM19, PSG9, TNFSF4, AQP3, TOMM40, MMP17, EPHX2, CYS1, SH3TC2, SIGIRR, DTX3L, NOD2, GLI1, SLC25A45, CDCA3, CCR6, SAMHD1, STX1A, LRRN4, TMC6, SHOC1, CDC20, IFI16, CCDC154, GPNMB, EPSTI1, CDK5R2, ETV5, RHCE, TAS2R20, SEMA3E, MAP1A, SYTL5, KLF7, JPT1, BCL3, TM4SF1, ARHGAP4, VAMP7, LIPE, PMEL, PANO1, ARSA, ANO9, CPT1B, EXOC3L1, TGFB3, DCST2, KRT34, STON2, RTN4RL1, LTB4R2, ACTN2, MBNL3, MME, VSIR, BSN, MAL, TRANK1, NLGN1, CGB5, TPP1, TMEM140, NCAPD2, SIGLEC15, CCN5, MAP2, ETV7, COL13A1, CD300C, CD14, ADAMTS13, EGLN3, TMOD2, RDH16, DEPDC1B, CARD6, KIF26B, ZNF862, CAVIN2, ETV4, NR1D1, PAPPA2, RTN4R, CDH13, NOXA1, UBE2S, PLA2G6, SLC15A3, PARD3B, TG, WDR97, P2RY4, KHK, DHX58, IFITM1, WDR77, CALCOCO1, ERV3-1, HSPA4L, N4BP2L1, METTL1, CMPK2, CPNE7, DHRS9, TIAM2, SETBP1, CYP2D6, SLC26A7, NDRG1, MMP2, NKAIN4, NEURL3, NT5E, SCFD2, CELSR3, OIP5, COLQ, COL20A1, APOBEC3G, ROBO3, IRF7, BCAS3, MFGE8, FAM167B, DNAH5, ING4, IGIP, TTLL1, SAMD14, GMPR, ARHGAP28, PLLP, ARTN, NR4A2, IL1RN, PATL2, XAF1, EML5, ADAP2, MX2, FKBP14, CD68, FGFR4, AMDHD2, ITGAX, PTGER2, ADAMTS7, UPP1, C20orf204, FKBP4, PBK, PLEKHS1, ADTRP, UBALD2, PAQR6, FBXL16, NYAP2, SLC26A1, TAS2R4, PRXL2A, CFAP43, PRSS35, CREBRF, RORA, HSPBAP1, PARP12, SEMA6D, LOXL2, HSPA6, MUC12, SLC7A2, HHIP, FOXL1, CCDC194, TMEM63C, IPO4, ZNF596, CFAP53, HSH2D, APOBEC3F, GPR85, TFAP2E, TTC34, CTH, C1R, PGPEP1, KLF17, GOLGA8G, CRABP2, LAD1, SLC27A5, CRISPLD2, NPIPB2, NATD1, ADRA1B, SPSB3, SLAMF7, DHRS2, LIMS2, RENBP
